Paper: PMC7743079 (part 2 of 3)
Source: Rummagene, which extracts columns of genes from supplementary tables. Genes are given as human symbols even where the study used another organism, and not in the table's order.

Column: a86cac71539554140fd493e3.xlsx-upregulated_genes-1570_genes_are_up-regulated_by_IFNg_adjusted_p-value_0_05_log2FoldChange_1_and_normalized_number_5; 821802f4531d93312a349416.xlsx-upregulated_genes-1570_genes_are_up-regulated_by_IFNg_adjusted_p-value_0_05_log2FoldChange_1_and_normalized_number_5; bef0da27af9c706dfb7080da.xlsx-upregulated_genes-1570_genes_are_up-regulated_by_IFNg_adjusted_p-value_0_05_log2FoldChange_1_and_normalized_number_5; 6c65b02b16280b982beb509d.xlsx-upregulated_genes-1570_genes_are_up-regulated_by_IFNg_adjusted_p-value_0_05_log2FoldChange_1_and_normalized_number_5
Caption: expression. IFNb activates the transcription factors STATs 1, 2 and 5 (Fig. 1b and **Supplementary Table 3**)  Supplementary Table 3. List of all genes with normalized read counts in each replicate at Control and IFNb treated SAEC, log2 (fold change), p-value and adjusted p-value as well as upregulated gene list and GSEA analysis
Genes (1400): A2ML1, A4GALT, AANAT, ABCA13, ABHD16A, ABLIM2, ABTB3, ACAN, ACE2, ACKR2, ACKR4, ACOD1, ACP3, ACP5, ACSL5, ACSS1, ADAM23, ADAMTS14, ADAMTS17, ADAMTS9, ADAMTSL3, ADAMTSL4, ADAP2, ADAR, ADGRE5, ADIPOR1, ADM, ADM2, ADPRS, ADRB2, ADSS1, AFDN, AHRR, AIM2, AK9, AKAP12, AKIRIN2, AKR1B15, ALDH3B2, ALOX12B, ALOX15B, ALPK1, AMOTL2, AMPD3, ANGPTL4, ANK2, ANKRD22, ANKRD9, ANO4, ANXA1, ANXA10, ANXA9, AP3D1, AP5B1, APOBEC3D, APOBEC3F, APOBEC3G, APOD, APOE, APOL1, APOL2, APOL3, APOL4, APOL6, AQP3, AQP5, AQP6, ARAP2, ARF3, ARHGAP20, ARHGAP25, ARHGAP27, ARHGAP28, ARHGAP30, ARHGEF10L, ARHGEF35, ARHGEF37, ARHGEF5, ARID3B, ARID5B, ARK2N, ARL4D, ARL5B, ARPC5L, ART3, ASAP3, ASB2, ASCL2, ASS1, ATF3, ATG9B, ATOSB, ATP10A, ATP10B, ATP12A, ATP13A4, ATP6V0A4, ATP6V0D2, AVPI1, AZIN2, B2M, B4GALNT3, BACH1, BAK1, BATF2, BBOX1, BBX, BCAR3, BCAS1, BCL2A1, BCL2L1, BCL2L14, BCL3, BCL6, BDKRB2, BHLHE40, BICDL2, BLNK, BLZF1, BMP2, BMP6, BMX, BNC1, BNIPL, BPGM, BPIFC, BSPRY, BST2, BTG1, BTN3A1, BTN3A2, BTN3A3, BZW1, C1QTNF7, C1R, C1S, C1orf21, C1orf226, C1orf54, C1orf74, C2, C22orf23, C2CD4A, C2orf66, C3orf38, C5AR2, C6orf132, C6orf47, C7, CA11, CA3, CADPS2, CALCOCO2, CALCRL, CALHM5, CALHM6, CAMK1D, CAMK2D, CAPN14, CAPN3, CAPN5, CAPNS2, CARD11, CARD16, CARD6, CARHSP1, CASP1, CASP10, CASP4, CASP7, CASP8, CASZ1, CATSPERB, CBR3, CCDC125, CCDC134, CCDC181, CCDC3, CCDC68, CCDC71L, CCDC85B, CCDC85C, CCDC88C, CCL2, CCL22, CCL5, CCNA1, CCNG2, CCNL1, CCRL2, CCSER1, CD177, CD180, CD200, CD274, CD36, CD40, CD53, CD74, CD86, CDC42EP4, CDCP1, CDH1, CDH16, CDK18, CDK5R1, CDKN1A, CDKN2A, CDKN2B, CDYL2, CEACAM1, CEACAM5, CEACAM6, CEACAM7, CEBPA, CEBPB, CEBPD, CERS3, CES2, CFAP57, CFAP58, CFB, CFH, CFHR3, CFLAR, CHD5, CHI3L1, CHI3L2, CHL1, CHMP1B, CHODL, CHRNA2, CHRNB4, CIART, CIITA, CILP, CIMAP1B, CIMIP2A, CISH, CITED2, CITED4, CLCA1, CLCA2, CLCA4, CLDN1, CLDN23, CLDN4, CLDN7, CLEC2B, CLEC5A, CLEC7A, CLGN, CLIC2, CLIC5, CLIP1, CLU, CMKLR2, CMPK2, CNDP2, CNFN, CNOT12, COBL, COL14A1, COL25A1, COL3A1, COL8A2, COLEC10, COQ10B, COXFA4L3, CPA6, CPE, CPEB3, CPM, CRABP2, CRCT1, CREBRF, CREM, CRISP3, CRNN, CRYAB, CRYBG2, CRYM, CSF1, CSF2, CSRNP1, CSTA, CSTB, CTAGE15, CTAGE8, CTNNA3, CTNNBL1, CTRL, CTSC, CTSO, CTSS, CTSV, CTXND1, CWH43, CX3CL1, CXCL10, CXCL11, CXCL14, CXCL16, CXCL17, CXCL2, CXCL3, CXCL9, CXCR1, CXCR2, CYB5R1, CYLD, CYP24A1, CYP2C18, CYP2C19, CYP2C8, CYP2C9, CYP2E1, CYP4B1, CYP4F3, CYSRT1, CYTH1, DACT1, DAPL1, DBNDD1, DCUN1D3, DDR2, DDX23, DDX60, DDX60L, DEFB1, DENND1A, DENND1C, DENND2C, DGKG, DHRS2, DHRS9, DHX58, DLX5, DMKN, DNAH3, DNAJA1, DNAJB1, DNAJB5, DNASE1L3, DNPEP, DOC2B, DOP1B, DPP4, DPYD, DRAP1, DSC1, DSC2, DSG1, DSG3, DSP, DTX3L, DUOX1, DUOX2, DUOXA1, DUOXA2, DUSP1, DUSP10, DUSP16, DUSP4, DUSP5, DUSP8, DYNLT1, EBF4, EDN1, EDNRA, EFNA3, EGLN3, EGR1, EGR3, EHBP1L1, EIF2AK2, EIF4E3, ELF3, ELF5, ELFN2, ELOVL7, EMP2, ENKUR, EPHA4, EPHA5, EPHB3, EPHX3, EPPK1, EPS8L1, EPSTI1, ERAP2, ERG, ERP27, ESR1, ETS2, ETV3, ETV7, EVA1B, EVI5L, EVPL, FAM110A, FAM110C, FAM117B, FAM124A, FAM167B, FAM222A, FAM25A, FAM3D, FAM78B, FAM81B, FAP, FBLN2, FBLN5, FBXL5, FBXO39, FBXO46, FBXO6, FCGR2A, FEM1B, FEM1C, FER1L6, FERMT1, FGD2, FGD3, FGF11, FGF13, FLNB, FLT1, FLT3LG, FMNL2, FOLR1, FOS, FOSB, FOSL1, FOSL2, FOXN1, FOXN2, FOXO4, FOXQ1, FREM1, FRMD8, FRMPD4, FSTL3, FUT2, FUT3, FUT6, FXYD3, FYB1, FYTTD1, GAA, GABARAPL1, GADD45A, GADD45B, GANC, GARIN1A, GAS1, GAS7, GBP1, GBP2, GBP3, GBP4, GBP5, GBP6, GBP7, GCH1, GCKR, GCNT3, GCOM1, GDPD3, GDPGP1, GGT6, GIMAP2, GJB3, GJB4, GJB6, GJD3, GK, GLIS3, GLTP, GNA15, GNAT1, GOLGA7B, GP6, GPC3, GPC6, GPNMB, GPR143, GPR157, GPR15LG, GPR37, GPR68, GPR75, GPR78, GPR83, GPRC5A, GPT2, GRAMD1C, GRAMD2B, GRB7, GRHL1, GRHL3, GRIK1, GRIP2, GSAP, GSDMA, GSDMB, GSDMC, GSDMD, GSTK1, GTPBP1, GUCA1B, GUCD1, GUCY1A1, GUCY1B1, GUK1, HAPLN3, HAS3, HBEGF, HCAR2, HCAR3, HDAC4, HDAC9, HELB, HELZ2, HERC6, HES1, HEXD, HFE, HFM1, HK2, HLA-A, HLA-B, HLA-C, HLA-DMA, HLA-DMB, HLA-DOA, HLA-DOB, HLA-DPA1, HLA-DPB1, HLA-DQA1, HLA-DQB1, HLA-DRA, HLA-DRB1, HLA-E, HLA-F, HMGCLL1, HNF4G, HOPX, HOXA1, HPGD, HRH1, HSD17B2, HSD3B7, HSH2D, HSPA6, HSPB1, HSPB8, HSPH1, ICAM1, ID1, ID2, IDO1, IER2, IER5, IFFO2, IFI16, IFI27, IFI30, IFI35, IFI44, IFI44L, IFI6, IFIH1, IFIT1, IFIT1B, IFIT2, IFIT3, IFIT5, IFITM1, IFITM10, IFITM3, IGFBP5, IGFL2, IGFLR1, IGFN1, IGSF11, IGSF8, IKZF2, IKZF3, IL10RA, IL12RB2, IL13RA2, IL15, IL15RA, IL16, IL18BP, IL18R1, IL18RAP, IL1R2, IL1RN, IL22RA1, IL23R, IL31RA, IL32, IL33, IL33R, IL36G, IL36RN, IL6, IL7, IL7R, ILDR1, INHBB, INO80B, INPP1, INSC, INSL6, IRAG1, IRAK2, IRF1, IRF2, IRF2BP2, IRF5, IRF6, IRF7, IRF9, ISG20, ITGB7, ITIH4, ITPKC, ITPRIP, IVL, JAK2, JARID2, JDP2, JUN, JUNB, JUND, KALRN, KARS1, KAZN, KBTBD8, KCND3, KCNQ3, KCTD11, KCTD5, KDM7A, KDR, KIF12, KIF13A, KIF13B, KLF10, KLF11, KLF13, KLF2, KLF3, KLF4, KLF5, KLF6, KLF9, KLHL21, KLHL29, KLK10, KLK11, KLK12, KLK13, KLK6, KLK7, KLK8, KPLCE, KPRP, KRT1, KRT10, KRT13, KRT14, KRT16, KRT17, KRT23, KRT24, KRT34, KRT39, KRT4, KRT6A, KRT6B, KRT6C, KRT78, KRT9, KRTDAP, KSR1, L3MBTL4, LACTB, LAMP3, LAP3, LATS2, LAX1, LBH, LCE1E, LCE3E, LCN2, LDHAL6B, LGALS3BP, LGALS7B, LGALS9, LGI3, LGMN, LIMD1, LIMK1, LINS1, LIPH, LMO2, LMO7, LPAR6, LRAT, LRATD1, LRATD2, LRCH2, LRP2, LSAMP, LTBP1, LVRN, LY6D, LY6E, LY6G6C, LY75, LYG1, LYN, LYPD3, LYPD5, LYPD6B, LZTS1, LZTS3, MAB21L3, MAB21L4, MAF, MAFB, MAFF, MAFK, MAL, MAL2, MAN1A1, MAP2, MAP3K8, MAP7D1, MAPK13, MAPK8IP2, MARCKSL1, MAST3, MAST4, MBP, MCL1, MCUB, MDFIC, MDGA1, MEDAG, MEI1, MERTK, METRNL, MICALL1, MIDN, MINDY1, MLIP, MLKL, MMAA, MMP1, MMP10, MMP12, MMP25, MMP3, MNMIP1, MNT, MOB3C, MORC3, MOV10, MPHOSPH6, MPP7, MR1, MRAS, MSMB, MSRB1, MTHFR, MTUS2, MUC1, MUC15, MUC16, MUC20, MUC21, MUC4, MVP, MX1, MX2, MXD1, MXD3, MYC, MYD88, MYH14, MYL9, MYO1E, MYO5B, MYO9B, MYOM3, MYZAP, N4BP1, NAGS, NAMPT, NCALD, NCAPH2, NCCRP1, NCF4, NCOA7, NDRG1, NDRG2, NEBL, NECTIN4, NEK7, NELL2, NET1, NFASC, NFATC2, NFIL3, NFKBIA, NGEF, NIBAN2, NINJ1, NIPAL4, NKD1, NLRC5, NLRP3, NMI, NNMT, NOCT, NOD2, NOS2, NOTCH3, NOXA1, NPAS2, NPAS3, NPNT, NR1D1, NR1H2, NR3C1, NR4A1, NR4A2, NRARP, NRBF2, NREP, NRIP1, NRK, NT5C2, NTN1, NTRK1, NUB1, NUDCD1, NUMBL, NUPR1, NWD2, NYAP2, OAF, OAS1, OAS2, OAS3, OASL, OCLN, ODAD4, OGFR, OLAH, OLFML2A, OPTN, OR2A7, OR52N4, OSR1, OTOGL, OTUD4, OVOL1, OXSR1, P2RX7, P2RY6, PABIR3, PADI1, PAPPA2, PAQR5, PARD3, PARP10, PARP12, PARP14, PARP3, PARP8, PARP9, PATL2, PCDH1, PCDH17, PCDHB10, PCDHB11, PCDHB13, PCDHB14, PCDHB15, PCDHB16, PCDHB4, PCDHB5, PCDHB6, PCDHB8, PCED1A, PCGF5, PCP4L1, PCYT1A, PDCD1LG2, PDE4D, PDGFRA, PDP1, PDPN, PDZD2, PDZK1IP1, PELI1, PELI2, PERM1, PEX11G, PFKFB3, PGCKA1, PGLYRP3, PGLYRP4, PHF11, PHLDB3, PI3, PIGA, PIM1, PIM3, PITX1, PKHD1, PKP1, PLA2G3, PLA2G4D, PLA2G4E, PLA2G4F, PLAAT2, PLAAT4, PLAC8, PLAUR, PLBD1, PLCH1, PLEKHA2, PLEKHA7, PLEKHB1, PLEKHF1, PLEKHF2, PLEKHG5, PLEKHG7, PLEKHN1, PLOD2, PLPP4, PLSCR1, PLSCR2, PLSCR4, PMAIP1, PMCH, PML, PNLIPRP3, PNP, PNRC1, POF1B, POLR2J3, POSTN, POU2F3, PPA1, PPARD, PPFIBP2, PPL, PPP1R15A, PPP1R3B, PPP1R3C, PPP2R2C, PPP2R5B, PRAG1, PRDM1, PRELID1, PROCR, PROSER2, PRR15L, PRRG4, PRRT2, PRSS1, PRSS22, PSCA, PSG2, PSG4, PSG7, PSMA4, PSMA6, PSMB10, PSMB8, PSMB9, PSME1, PSME2, PTGS2, PTK2B, PTPRE, PTPRH, PTPRR, PXDC1, PXT1, RAB11FIP1, RAB11FIP5, RAB24, RAB25, RAB27B, RAB31, RAB44, RAD51AP2, RAET1E, RAET1G, RALA, RALB, RALGPS2, RAP1GAP, RAP2B, RAPH1, RARG, RARRES1, RASL11B, RASSF2, RBCK1, RBM47, RBP5, RCAN1, RDH12, REC8, RESF1, RFX5, RGS17, RGS2, RHBDF2, RHCG, RHOB, RHOV, RIGI, RILP, RIPK1, RIPK2, RNASE1, RND1, RND3, RNF112, RNF114, RNF122, RNF144A, RNF144B, RNF149, RNF175, RNF187, RNF19B, RNF213, RNF222, RNF39, ROS1, RPTN, RRAD, RRAGC, RRAGD, RREB1, RSAD2, RTKN, RTN4RL1, RTP4, RXFP1, S100A12, S100A14, S100A16, S100A7, S100A8, S100A9, S100P, SAA2, SACK1A, SACK1C, SACK1E, SACK1G, SAMD4A, SAMD9, SAMD9L, SAMHD1, SBNO2, SBSN, SCARF1, SCEL, SCN9A, SCNN1B, SCNN1G, SDCBP2, SDR9C7, SECTM1, SELENOM, SELPLG, SEMA7A, SEPTIN4, SERPINA3, SERPINB1, SERPINB10, SERPINB11, SERPINB12, SERPINB13, SERPINB2, SERPINB3, SERPINB4, SERPINB5, SERPINB6, SERPINB8, SERPINB9, SERPINE1, SERPING1, SERTAD1, SFMBT2, SFN, SFRP1, SFTPD, SGK1, SGPP2, SH2D2A, SH3BP2, SH3TC1, SHC4, SHF, SHFL, SHISAL1, SIAH2, SIGLEC16, SIK1, SIPA1L2, SLC10A6, SLC12A7, SLC13A5, SLC15A3, SLC17A8, SLC1A2, SLC22A13, SLC22A14, SLC25A25, SLC25A28, SLC25A34, SLC25A45, SLC26A9, SLC27A2, SLC28A3, SLC2A12, SLC2A3, SLC2A9, SLC31A2, SLC39A2, SLC51A, SLC5A1, SLC5A10, SLC6A13, SLC6A14, SLC6A2, SLC9B1, SLCO5A1, SLFN12L, SLFN5, SLPI, SLURP1, SMAD6, SMAD7, SMIM3, SMIM5, SMOX, SMPDL3B, SMTNL1, SNRK, SNTA1, SOCS1, SOCS3, SOCS6, SOD2, SORCS2, SOWAHB, SOWAHC, SOX9, SP100, SP110, SP140, SP140L, SP6, SPATA4, SPHK1, SPINK1, SPINK5, SPINK6, SPINK7, SPOCD1, SPOCK3, SPRR1A, SPRR1B, SPRR2A, SPRR2D, SPRR2E, SPRR3, SPRR4, SPRY4, SPSB1, SPTLC3, SPTSSB, SQOR, SSPN, SSTR2, ST3GAL1, ST6GALNAC6, STAP2, STARD5, STARD8, STAT1, STAT2, STAT3, STAT5A, STEAP4, STK38L, STK40, STUM, STX11, STX12, STX19, STX4, SULT1C2, SULT2B1, SUSD6, SYNPO2, SYT7, SYTL5, TACSTD2, TAF4B, TAGAP, TAGLN, TAOK3, TAP1, TAP2, TAPBP, TAPBPL, TBC1D30, TBC1D9, TBKBP1, TBX3, TCAF2, TCAIM, TCF20, TCIM, TCN1, TDRD7, TEAD4, TEC, TENT4B, TENT5A, TENT5B, TENT5C, TEX29, TFAP2C, TGFB3, TGIF1, TGM1, TGM2, TGM3, TGM5, THEMIS2, THRA, THSD1, TICAM1, TIMP2, TINCR, TINF2, TIPE3, TLCD2, TLDC2, TLE4, TLN2, TLNRD1, TLR2, TLR3, TLR5, TMC1, TMCC3, TMEM132B, TMEM158, TMEM171, TMEM217, TMEM255B, TMEM265, TMEM40, TMEM45B, TMEM54, TMEM79, TMEM86A, TMEM95, TMPRSS11A, TMPRSS11B, TMPRSS11F, TMPRSS13, TMPRSS2, TMPRSS3, TMPRSS4, TMTC1, TNC, TNFAIP1, TNFAIP2, TNFAIP3, TNFAIP8, TNFRSF14, TNFSF10, TNFSF13B, TNFSF8, TNNT1, TNNT2, TNS1, TNS3, TOLLIP, TOM1, TOX3, TP53INP2, TPM4, TRADD, TRAF3IP3, TRAFD1, TRANK1, TREM1, TRHR, TRIB1, TRIB2, TRIM14, TRIM17, TRIM21, TRIM22, TRIM25, TRIM26, TRIM29, TRIM31, TRIM38, TRIM56, TRIM69, TRPM6, TSC22D2, TTC22, TTC39A, TTC9, TTLL11, TUBA8, TUFT1, TWIST2, TXK, TYMP, UBA7, UBALD2, UBAP1, UBE2L6, UBQLNL, UGP2, UGT2B7, UHMK1, UNC45B, UPK1B, UPP1, USF1, USP18, USP2, USP43, VAMP8, VGLL3, VPS9D1, VSNL1, WARS1, WDFY4, WDR17, WDR25, WDR45, WFDC5, WSB1, WWC1, XAF1, XPR1, XRN1, YPEL2, YPEL5, ZBED2, ZBP1, ZBTB22, ZBTB7B, ZBTB7C, ZCCHC24, ZEB1, ZFP36, ZFP36L2, ZFYVE28, ZNF114, ZNF185, ZNF267, ZNF343, ZNF385B, ZNF438, ZNF444, ZNF467, ZNF672, ZNF750, ZNF787, ZNF878, ZNFX1, ZPR1, ZXDA

Column: fd4b049e16c0aed723f7ce78.xlsx-upregulated_genes-1285_genes_are_up-regulated_by_IFNl3_adjusted_p-value_0_05_log2FoldChange_1_and_normalized_number_5; 854de0eb39412f81a723ce91.xlsx-upregulated_genes-1285_genes_are_up-regulated_by_IFNl3_adjusted_p-value_0_05_log2FoldChange_1_and_normalized_number_5; f7467802ada0ed388855adc0.xlsx-upregulated_genes-1285_genes_are_up-regulated_by_IFNl3_adjusted_p-value_0_05_log2FoldChange_1_and_normalized_number_5; 8ba704939bbd4fcff401f29f.xlsx-upregulated_genes-1285_genes_are_up-regulated_by_IFNl3_adjusted_p-value_0_05_log2FoldChange_1_and_normalized_number_5
Caption: Supplementary Table 4. List of all genes with normalized read counts in each replicate at Control and IFNg treated SAEC, log2 (fold change), p-value and adjusted p-value as well as upregulated gene list and GSEA analysis
Genes (1166): A2ML1, A4GALT, AADAC, ABAT, ABCA12, ABCB11, ABLIM1, ABLIM2, ABLIM3, ABTB3, ACE2, ACKR2, ACP3, ACSL1, ACTBL2, ADAMTSL3, ADAP2, ADAR, ADGRE2, ADGRL2, ADGRL3, ADH7, ADM, ADRB2, ADSS1, AIM2, AKAP3, AKR1B10, AKR1B15, AKR1C2, AKR1C3, ALDH1A1, ALDH3B2, ALOX12B, ALOX15B, AMOTL2, AMTN, ANK2, ANKFY1, ANKRD22, ANKRD31, ANKRD35, ANXA1, ANXA10, ANXA9, AP5B1, APOBEC3F, APOBEC3G, APOD, APOE, APOL1, APOL2, APOL3, APOL4, APOL6, AQP3, AQP5, ARAP2, ARHGAP21, ARHGAP24, ARHGAP27, ARHGAP28, ARHGAP30, ARHGAP32, ARHGEF10L, ARHGEF37, ARHGEF4, ARID5B, ARL14, ARL4D, ARL5B, ARRDC3, ASPG, ASPRV1, ASS1, ATF3, ATG9B, ATP10A, ATP10B, ATP12A, ATP13A4, ATP13A5, ATP6V0D2, ATP6V1G1, ATXN1, AVPI1, B2M, B3GNT7, B4GALNT3, BAALC, BAG1, BARX2, BATF2, BBC3, BBOX1, BCAS1, BCL6, BHLHE40, BICD2, BICDL2, BLNK, BLOC1S3, BLZF1, BMP2, BMP6, BMX, BNIPL, BPGM, BPIFC, BRINP2, BSPRY, BST2, BTBD16, BTC, BTG1, BTG2, BTN3A1, C1R, C1S, C1orf210, C1orf74, C22orf23, C2CD4A, C2orf66, C3AR1, C4orf33, C5AR2, C5orf46, C6orf132, CAB39L, CADM2, CALB1, CALHM5, CALML5, CAMK1D, CAMK2D, CAMSAP3, CAPN14, CAPN5, CAPNS2, CARD16, CARD6, CASP1, CASP10, CASP4, CASP7, CAST, CBX4, CCDC181, CCDC71L, CCDC85B, CCNA1, CD164L2, CD177, CD24, CD36, CD52, CD55, CD68, CD86, CDC42EP4, CDH16, CDK5R1, CDKL4, CDKL5, CDKN1A, CDKN1C, CDKN2B, CEACAM1, CEACAM5, CEACAM6, CEACAM7, CEBPA, CERS3, CES2, CFLAR, CFTR, CGNL1, CHI3L1, CHL1, CHMP1B, CHMP5, CHP2, CHRNA9, CIART, CIB2, CILP, CIMAP1B, CIMIP2A, CLCA1, CLCA2, CLCA4, CLDN1, CLDN16, CLDN17, CLDN4, CLDN7, CLEC7A, CLGN, CLIC2, CLIP1, CLTRN, CMKLR2, CMPK2, CMTR1, CNFN, CNGA1, CNKSR3, CNP, COBL, COL14A1, COL21A1, COL25A1, COL3A1, COL5A3, COLEC10, COXFA4L2, COXFA4L3, CPA6, CPE, CPEB2, CPEB3, CPEB4, CRABP2, CRACDL, CRCT1, CREBRF, CREG2, CRISP3, CRNN, CRTAM, CRYAB, CRYBG2, CSRNP1, CSTA, CSTB, CT83, CTNNA3, CTNNBIP1, CTSV, CWH43, CXCL10, CXCL11, CXCL13, CXCL14, CXCL17, CXCL9, CXCR2, CYB5R2, CYLD, CYP24A1, CYP2C18, CYP2C19, CYP2C9, CYP2J2, CYP3A5, CYP4B1, CYP4F12, CYP4F3, CYSRT1, DACT1, DAPL1, DAPP1, DBNDD1, DCLK1, DDX60, DDX60L, DEFB1, DENND1B, DENND1C, DENND2C, DEPTOR, DHRS9, DHX58, DIO2, DIP2B, DLG3, DLX2, DLX3, DLX5, DMKN, DNAJB1, DNAJB5, DNASE1L3, DPP4, DSC1, DSC2, DSC3, DSG1, DSG3, DSG4, DSP, DTHD1, DTX3L, DUOX2, DUOXA1, DUOXA2, DUSP1, DUSP10, DUSP16, DUSP5, DUSP8, DYNLT3, EDN1, EDN2, EFNA3, EFS, EGF, EGLN3, EGR1, EGR2, EGR3, EIF2AK2, ELF1, ELF3, ELF5, ENDOD1, ENDOU, ENKUR, EPAS1, EPB41L4B, EPGN, EPHA3, EPHA4, EPHB3, EPHB6, EPHX3, EPS8L1, EPSTI1, ERBB3, ERG, ERP27, ERRFI1, ERV3-1, ETS2, ETV3, ETV7, EVPL, F13A1, F5, FA2H, FABP5, FAM25A, FAM3D, FAM43A, FAM81B, FAP, FBLN2, FBXO32, FBXO39, FBXO6, FER1L6, FETUB, FGD2, FGD3, FGF1, FGF11, FGF12, FGF13, FGFR3, FHDC1, FLG, FLG2, FNDC11, FOS, FOSB, FOSL2, FOXN1, FOXN2, FOXO1, FOXO4, FOXQ1, FREM1, FRMD3, FRMD6, FRMPD4, FRY, FSIP2, FUT2, FUT3, FUT6, FXYD3, FYB1, FYTTD1, GAA, GAB2, GABARAPL1, GADD45A, GADD45B, GALNTL6, GAREM1, GAS1, GAS7, GBP1, GBP2, GBP3, GBP4, GBP5, GBP6, GCNT3, GCNT4, GDPD3, GGT6, GIMAP2, GIPR, GJA1, GJB6, GLTP, GMPR, GNA15, GOLGA7B, GPC3, GPC6, GPNMB, GPR157, GPR15LG, GPR78, GPR83, GRB7, GRHL1, GRHL3, GRID1, GRIK2, GSDMA, GSDMC, GSN, GSTA1, GSTA4, GTF2IRD1, GTF2IRD2, GTPBP1, GTPBP2, GUCA1B, GUCY1A1, GUCY1B1, H3-3B, HCAR2, HCAR3, HDX, HELZ2, HERC5, HERC6, HES1, HES2, HES4, HES5, HFM1, HLA-B, HLA-C, HLA-DRA, HLA-E, HLA-F, HLF, HOMER2, HOPX, HPGD, HR, HS6ST3, HSD11B2, HSD3B7, HSH2D, HSPB1, HSPB8, HUS1B, HYAL1, ID1, ID2, ID3, ID4, IDH2, IDO1, IER2, IER5, IER5L, IFFO2, IFI16, IFI27, IFI35, IFI44, IFI44L, IFI6, IFIH1, IFIT1, IFIT1B, IFIT2, IFIT3, IFIT5, IFITM1, IFITM10, IFITM2, IFITM3, IGFBP3, IGFBP5, IGFL2, IGSF11, IGSF8, IKZF2, IL15, IL15RA, IL16, IL1R1, IL1RN, IL20, IL20RB, IL22RA1, IL23R, IL36G, IL36RN, IL38, ILDR1, IQANK1, IRAG1, IRF1, IRF2, IRF5, IRF6, IRF7, IRF9, IRX3, ISG15, ISG20, ITGB7, IVL, JAK2, JARID2, JUN, JUNB, JUND, JUP, KALRN, KANK4, KBTBD8, KCND3, KCNE1, KCP, KCTD11, KDM7A, KIAA0513, KIF26B, KLF10, KLF11, KLF13, KLF2, KLF3, KLF4, KLF5, KLF6, KLF9, KLHL31, KLK10, KLK11, KLK12, KLK13, KLK6, KLK7, KLK8, KLRG2, KPNA7, KPRP, KRT1, KRT10, KRT13, KRT14, KRT16, KRT17, KRT2, KRT23, KRT24, KRT34, KRT4, KRT6A, KRT6B, KRT6C, KRT75, KRT78, KRT9, KRTDAP, KSR1, L3MBTL4, LAMP3, LAP3, LBH, LCE3E, LCN2, LDHC, LGALS3, LGALS3BP, LGALS7B, LGALS9, LGALSL, LGI3, LIMCH1, LIPH, LIPK, LIPN, LMO2, LMO7, LMOD2, LNX1, LPAR6, LRAT, LRATD1, LRATD2, LRP2, LRRC4, LSAMP, LURAP1L, LVRN, LY6D, LY6E, LY6G6C, LYNX1, LYPD3, LYPD5, LYPD6B, MAB21L3, MAB21L4, MAF, MAFB, MAFF, MAL, MAL2, MALL, MAML3, MAOB, MAP2, MAP3K8, MAPK4, MAPK6, MAPK8IP2, MAST4, MASTL, METRNL, MGAM2, MINDY1, MLIP, MMP1, MMP10, MMP13, MMP28, MMP3, MMP7, MN1, MNT, MOB3C, MPP7, MSMB, MTSS1, MUC15, MUC16, MUC20, MUC21, MUCL1, MX1, MX2, MXD1, MXD3, MXI1, MYB, MYC, MYCBP2, MYCL, MYD88, MYH14, MYO5B, MYOM3, MYRFL, MYZAP, N4BP1, NAPA, NCALD, NCAPH2, NCCRP1, NCF2, NCOA7, NDRG1, NDRG2, NEBL, NECTIN4, NEK5, NEURL1B, NFASC, NFIL3, NFKBIA, NGEF, NID1, NIPAL4, NKD1, NLRC5, NLRP10, NMI, NOCT, NOD2, NOTCH3, NPAS2, NPAS3, NPNT, NPR3, NR1D1, NR4A1, NR4A2, NR4A3, NRARP, NRBF2, NRIP1, NT5C2, NUPR1, NWD2, OAS1, OAS2, OAS3, OASL, OCLN, OGFR, OLFML2A, OPTN, OR52B6, OR52N4, OVGP1, OVOL1, PABIR3, PADI1, PADI2, PAIP2B, PALMD, PAPPA, PAPPA2, PAQR5, PARD3B, PARP10, PARP12, PARP14, PARP9, PATL2, PCDH1, PCDH17, PCDHB10, PCDHB11, PCDHB13, PCDHB14, PCDHB15, PCDHB16, PCDHB2, PCDHB4, PCDHB5, PCDHB6, PCDHB7, PCDHB8, PCDHGA10, PCDHGA3, PCDHGA4, PCDHGA7, PCDHGB1, PCDHGB3, PCDHGC5, PCP4L1, PDCD4, PDE7B, PDE9A, PDZD2, PELI1, PERP, PGCKA1, PGGHG, PGLYRP3, PGLYRP4, PHF11, PHLDB3, PI3, PIGA, PIK3AP1, PIM1, PIM3, PIP5K1B, PITPNM3, PITX1, PKIB, PKP1, PLA2G3, PLA2G4D, PLA2G4E, PLA2G4F, PLAAT2, PLAC8, PLBD1, PLCD1, PLD1, PLEKHA4, PLEKHA6, PLEKHA7, PLEKHF2, PLEKHG1, PLEKHM1, PLSCR1, PLSCR2, PMAIP1, PML, PNLIPRP3, PNPT1, PNRC1, POF1B, POLR2J3, POU2F3, POU3F1, PPARG, PPARGC1A, PPBP, PPFIBP2, PPL, PPM1K, PPM1L, PPP1R14C, PPP1R15A, PPP1R3B, PPP1R3C, PPP2R2C, PRDM1, PRICKLE4, PRKCE, PRKN, PROS1, PRR5L, PRSS1, PRSS3, PSCA, PSG4, PSG5, PSG7, PSMB8, PSMB9, PTGFR, PTK2B, PTPRR, PWWP3B, RAB10, RAB11FIP1, RAB25, RAB27B, RAB38, RAB3D, RAB44, RAB9A, RAET1E, RAET1G, RAET1L, RAG1, RALGPS2, RAP2B, RAPGEFL1, RARG, RASA4, RASAL1, RASD1, RASEF, RASGEF1B, RASGRP3, RASSF10, RASSF2, RASSF5, RBBP8NL, RBCK1, RBM11, RBM20, RBM43, RBM46, RBM47, RCAN1, RCOR1, RDH12, REC8, RET, RGS17, RGS2, RHBG, RHCG, RHOB, RHOV, RICTOR, RIGI, RIMS3, RIPK1, RNASEL, RND1, RND3, RNF11, RNF114, RNF122, RNF144A, RNF144B, RNF152, RNF19B, RNF213, RNF222, RORA, ROS1, RPTN, RRAD, RRAGC, RRAGD, RRH, RSAD2, RTN4RL1, RTP4, RUBCN, S100A12, S100A14, S100A4, S100A7, S100A8, S100A9, S100P, SACK1A, SACK1B, SACK1C, SACK1E, SAMD9, SAMD9L, SAMHD1, SBSN, SCART1, SCEL, SCNN1B, SDCBP2, SDR9C7, SECTM1, SELENBP1, SEMA3D, SEMA5B, SERPINA3, SERPINB1, SERPINB11, SERPINB12, SERPINB13, SERPINB2, SERPINB3, SERPINB4, SERPINB5, SERPINB7, SERPINB9, SERPINE1, SERTAD1, SERTAD3, SESN3, SFTPD, SGK1, SGPP2, SH3BGR, SH3BGRL2, SH3PXD2B, SHF, SHFL, SIDT1, SIK1, SIPA1L2, SLC10A6, SLC13A5, SLC15A3, SLC16A9, SLC1A1, SLC1A2, SLC22A23, SLC25A25, SLC25A28, SLC26A9, SLC27A2, SLC28A3, SLC2A12, SLC34A2, SLC35F4, SLC39A2, SLC5A1, SLC5A10, SLC6A13, SLC6A14, SLFN5, SLK, SLPI, SLURP1, SMAD6, SMAD7, SMAD9, SMIM14, SMIM5, SMTNL1, SNX31, SOCS1, SOCS3, SOCS6, SORCS2, SOWAHB, SOWAHC, SOX21, SP100, SP110, SP140L, SP6, SPINK1, SPINK5, SPINK6, SPINK7, SPINK9, SPOCK3, SPON2, SPRR1A, SPRR1B, SPRR2A, SPRR2D, SPRR2E, SPRR3, SPRR4, SPTSSB, SSBP2, STARD5, STAT1, STAT2, STEAP4, STRA6, STUM, STX11, STX19, SULF1, SULT1E1, SULT2B1, SUSD4, SYNPO2, SYT15, SYT7, SYTL5, TACSTD2, TAGLN, TAP1, TCAF2, TCEA3, TCIM, TCN1, TDRD7, TENT5A, TENT5B, TENT5C, TEX55, TFAP2C, TGFB3, TGIF1, TGM1, TGM3, TGM5, THBD, THEMIS2, THRA, THSD1, TIAM1, TICAM1, TIMP2, TINCR, TINF2, TIPE3, TLCD2, TLDC2, TLE4, TLR3, TLR5, TMC1, TMC8, TMEM132B, TMEM140, TMEM184A, TMEM265, TMEM45B, TMEM63C, TMEM71, TMEM79, TMEM86A, TMEM95, TMPRSS11A, TMPRSS11B, TMPRSS11D, TMPRSS11E, TMPRSS11F, TMPRSS13, TMPRSS2, TMPRSS4, TMTC1, TNFAIP2, TNFAIP8, TNFSF10, TNFSF8, TNNT1, TNNT2, TP53INP2, TPRG1, TRAF3IP3, TRANK1, TREM1, TREX1, TRIB1, TRIM14, TRIM2, TRIM21, TRIM22, TRIM25, TRIM29, TRIM38, TRIM5, TRIM56, TRIM69, TRPS1, TRPV3, TSC22D1, TSC22D3, TSLP, TSPAN8, TTC22, TTC39A, TTC9, TTLL11, TUBB2A, TUBB2B, TYMP, UBA7, UBE2L6, UBQLNL, UGT2B7, UNC45B, UNC5B, UNC93B1, UPK1A, UPK1B, USP18, USP2, USP54, VAV3, VILL, VSIG10L, VSNL1, VTCN1, VWF, WDR49, WNT10A, WNT5B, XAF1, XKRX, XRN1, YPEL2, YPEL5, ZBP1, ZBTB22, ZBTB42, ZBTB43, ZBTB7B, ZBTB7C, ZC3H6, ZC3HAV1, ZCCHC2, ZCCHC24, ZFP36, ZFPM2, ZFYVE26, ZNF107, ZNF185, ZNF365, ZNF467, ZNF750, ZNF784, ZNF844, ZNFX1, ZSCAN4
